Gene lists read by software from the paper's tables and supplementary files (Rummagene). Names were converted to human gene symbols, whatever the organism studied; row order is not kept.

Genes (6): GLI3, FANCC, SOX2, MID1, MYCN, CHD7
Column: v1.xml-Table_2-Gene

Paper: PMC3641483
